Gene lists read by software from the paper's tables and supplementary files (Rummagene). Names were converted to human gene symbols, whatever the organism studied; row order is not kept.

Genes (37): ABHD14B, ABHD17A, ATP13A2, C19orf25, C1orf53, CD200, CDC37, CLTCL1, COMMD6, DHRS3, DOK2, EIF3B, EVI2A, FCGR1A, GNG11, GPANK1, GRIP2, GZF1, H2AC19, H3C4, H3C7, LPAR2, OARD1, OPTN, PCDHGB1, PSMA6, PSMD10, PSMD7, RGS16, SIGLEC5, SKI, SPN, SRPRA, TGFB1, TM4SF1, ZNF3, ZNF580
Column: 41375_2022_1508_MOESM1_ESM.xlsx-Supplementary_Table_1-Unnamed_53
Caption: Here, we first confirm that the upregulated genes of the RUNX**1**  Supplementary Tables 1 to 7

Genes (37): AFF1, AHDC1, ARCN1, BCKDK, DPP9, DUSP10, EIF4EBP1, ELOVL1, F2RL1, FAM8A1, FNDC3B, H2AC20, H3C6, H3C8, HLA-DQB1, HNF1A, HYAL2, KAZALD1, KIAA0825, KIF21A, KMT2E, MANBAL, ORAI1, PBX2, PCDHA4, PPP1R9B, PSMA7, PSMD11, PSMD8, PYCR3, RET, SNX8, ST8SIA4, TBL2, TMEM176A, UBA52, ZNF821
Column: 41375_2022_1508_MOESM1_ESM.xlsx-Supplementary_Table_1-Unnamed_54
Caption: Here, we first confirm that the upregulated genes of the RUNX**1**  Supplementary Tables 1 to 7

Genes (36): B9D1, BMI1, CAT, CCDC88A, CHRNA5, COASY, CTR9, DYRK2, EIF3B, EPRS1, FAF2, FAR2, FGD5, FUT4, H2AC4, H3C1, H3C7, HOXD4, PCDHGA5, PCNX4, PPM1N, PSMA8, PSMD12, PSMD9, PSTPIP1, SERPINI2, SERTAD1, SKAP1, SNX10, STK17B, TMEM176B, TNFSF14, TREML2, UBB, ZNF564, ZNF821
Column: 41375_2022_1508_MOESM1_ESM.xlsx-Supplementary_Table_1-Unnamed_55
Caption: Here, we first confirm that the upregulated genes of the RUNX**1**  Supplementary Tables 1 to 7

Genes (34): ACTN4, CES2, CFAP69, CSKMT, CTDSP1, CYTH4, E2F8, EPS8, FBXO8, FBXW11, GBP2, H2AC4, H2AC6, H3C8, H4C1, H4C6, HTR4, KCNH2, MAPK7, MB21D2, PSMB1, PSMD13, PSME1, RARA, RHBDL1, SIGLEC11, SORBS3, SPOCK3, TLN1, TPD52L2, UBC, UGCG, ZNF385A, ZNF696
Column: 41375_2022_1508_MOESM1_ESM.xlsx-Supplementary_Table_1-Unnamed_56
Caption: Here, we first confirm that the upregulated genes of the RUNX**1**  Supplementary Tables 1 to 7

Genes (32): ABHD14A-ACY1, AFF3, ANG, CCDC85B, CCL3L3, CEP44, EGR3, ESF1, FNBP1L, GDF15, H2AC7, H4C11, HTR7, IFT27, LAIR1, LCT, MAP7D2, NCR3LG1, NFYA, NUP58, PDLIM7, PSMB10, PSMD14, PSME2, RASSF1, RNF181, RPL4, SEMA6B, SPATC1, TREM1, TRMT1, UTRN
Column: 41375_2022_1508_MOESM1_ESM.xlsx-Supplementary_Table_1-Unnamed_57
Caption: Here, we first confirm that the upregulated genes of the RUNX**1**  Supplementary Tables 1 to 7

Genes (33): ABHD14A, AP5S1, CCDC169-SOHLH2, CCDC3, CHMP4A, CREB3L4, DGKZ, EHD3, ENAM, EXT1, FLT3LG, FSTL1, GIPC1, GRAMD4, GSR, H2AC8, H4C1, H4C12, IL13, MEPCE, PSMB11, PSMD2, PSME3, PTPN6, SETBP1, SIGLEC5, SLC16A13, SLC35B2, SNAPC5, TMEM129, TSPAN7, ZDHHC14, ZNF324
Column: 41375_2022_1508_MOESM1_ESM.xlsx-Supplementary_Table_1-Unnamed_58
Caption: Here, we first confirm that the upregulated genes of the RUNX**1**  Supplementary Tables 1 to 7

Genes (33): ACAA1, APEX1, CASTOR1, CTDSP1, CYBC1, EIF5A2, ELOVL6, FABP3, FXR1, GPNMB, H2AJ, H4C11, H4C13, IDS, INPP5E, KIF21A, LAPTM5, MMP28, MTMR6, NACC1, PRKCD, PSD3, PSMB2, PSMD3, PSME4, PTK2B, R3HDM4, RAB24, SARAF, SCNN1A, ST3GAL1, STRA8, TRA2B
Column: 41375_2022_1508_MOESM1_ESM.xlsx-Supplementary_Table_1-Unnamed_59
Caption: Here, we first confirm that the upregulated genes of the RUNX**1**  Supplementary Tables 1 to 7

Genes (32): ARHGAP45, C11orf98, CDC20, ENPP5, EXOSC4, FZD7, GPR20, H2AX, H4C12, H4C14, HLA-DQA1, HMGCL, IPCEF1, JUNB, MOB3A, NMU, NOXO1, PDP1, PLEKHB2, PRELID1, PSMB3, PSMD4, PSMF1, RASSF2, RUVBL1, SLC13A4, SNX10, SUPT4H1, TBL2, TCF12, TIMCC, TPT1
Column: 41375_2022_1508_MOESM1_ESM.xlsx-Supplementary_Table_1-Unnamed_60
Caption: Here, we first confirm that the upregulated genes of the RUNX**1**  Supplementary Tables 1 to 7

Genes (32): CCNL1, CFAP69, CSKMT, EHBP1L1, FADS1, FAM216A, GBP2, GFER, GNG11, H2AC18, H2AZ1, H3C11, H4C13, H4C15, HYPK, ITIH4, MRFAP1L1, NSUN6, OSGIN2, OTUD7B, PDE4B, PRORP, PSMB4, PSMD5, RBX1, RPS6KB2, SHARPIN, TACC3, TRIM8, WDR46, ZCWPW1, ZSCAN10
Column: 41375_2022_1508_MOESM1_ESM.xlsx-Supplementary_Table_1-Unnamed_61
Caption: Here, we first confirm that the upregulated genes of the RUNX**1**  Supplementary Tables 1 to 7

Genes (32): ATP10A, C11orf98, CAP1, CBX8, CD40LG, CRK, EIF5A, FADS2, FARP1, GDF15, H2AZ2, H4C14, H4C2, HLA-DQB1, JADE3, LMNA, MAP7D2, ORAI2, PARVG, PAWR, PFDN6, PHF23, PRXL2B, PSMB5, PSMD6, RPS27A, SERINC4, SH3TC1, SLC16A3, SLC35E1, ZNF613, ZWILCH
Column: 41375_2022_1508_MOESM1_ESM.xlsx-Supplementary_Table_1-Unnamed_62
Caption: Here, we first confirm that the upregulated genes of the RUNX**1**  Supplementary Tables 1 to 7

Genes (31): ABCB6, CFAP206, EPC1, FASTKD1, FAT2, GDAP1, GDF3, H2BC1, H4C15, H4C3, HCAR2, HERC5, JRK, LRRC45, MAF1, NCF2, NXT1, ORAI2, OSGEP, PCDHGA3, PRDM10, PSMB6, PSMD7, RHEX, RUNX2, SERPINI2, SIGLEC16, SMAD3, TRABD2A, ZC3H10, ZMYM5
Column: 41375_2022_1508_MOESM1_ESM.xlsx-Supplementary_Table_1-Unnamed_63
Caption: Here, we first confirm that the upregulated genes of the RUNX**1**  Supplementary Tables 1 to 7

Genes (33): ARL5B, CCDC169-SOHLH2, CFLAR, DDAH2, DLG2, ELOVL5, FCER1A, FERMT2, GLMN, H2BC10, H4C2, H4C4, HOMER3, IL18RAP, KANK2, LRRC14, MIDEAS, MUC1, NDUFA6, PARP1, PPP1R3E, PPP2R3C, PSMB7, PSMD8, RAC3, SEM1, SLC25A48, SPOCK3, SSBP4, STING1, TTC24, WASF3, ZFTRAF1
Column: 41375_2022_1508_MOESM1_ESM.xlsx-Supplementary_Table_1-Unnamed_64
Caption: Here, we first confirm that the upregulated genes of the RUNX**1**  Supplementary Tables 1 to 7

Genes (31): CRTC2, EIF5A2, FBXL19, FCGR2A, FGFR1, GPR32, GPRIN3, H1-4, H2AC11, H2BC11, H3C2, H4C3, H4C5, HOXA9, KIAA0586, LY6G6F, MAGIX, METTL1, PCDHA8, PNKP, PSMB8, PSMD9, PUS10, RGL4, RHNO1, SKP1, SLC7A11, STARD10, STK4, TMEM126B, ZNF487
Column: 41375_2022_1508_MOESM1_ESM.xlsx-Supplementary_Table_1-Unnamed_65
Caption: Here, we first confirm that the upregulated genes of the RUNX**1**  Supplementary Tables 1 to 7

Genes (32): APOBEC3C, BIRC2, CCDC107, CIMAP1A, CREB3, ENPP5, FHL2, FJX1, GSN, H2BC12, H3C1, H4C4, H4C6, HHIP, HSPB1, KLHL18, LAIR1, LCK, LCT, LGALSL, LY6G6F-LY6G6D, NMRK1, NT5C1A, PRR5L, PSMB9, PSME1, RPLP2, SERTAD2, SGO2, SKP2, SLCO4A1, STX6
Column: 41375_2022_1508_MOESM1_ESM.xlsx-Supplementary_Table_1-Unnamed_66
Caption: Here, we first confirm that the upregulated genes of the RUNX**1**  Supplementary Tables 1 to 7

Genes (32): ABCB6, AVP, B4GALT3, CEACAM1, EEF1AKMT3, EIF4A1, ENAM, FLNB, FLOT2, GSTM4, H2BC13, H4C13, H4C5, H4C8, IBA57, ID1, IFT56, ITPRIPL2, KLHL20, NEURL1B, NFATC2IP, OTUD7B, PIDD1, PSMC1, PSME2, RAD23A, RIMOC1, SMURF1, TMEM205, TYROBP, UQCC3, ZNF831
Column: 41375_2022_1508_MOESM1_ESM.xlsx-Supplementary_Table_1-Unnamed_67
Caption: Here, we first confirm that the upregulated genes of the RUNX**1**  Supplementary Tables 1 to 7

Genes (32): CD40LG, CD68, CDKN2A, CSNK2B, ENTPD2, FBXL19, FKBP2, FPR2, G0S2, GUCY1A1, H2BC11, H2BC14, H4C6, H4C9, IFI16, KCTD18, KRR1, KRTAP12-3, PHF19, PLA2G15, PSD3, PSMC2, PSME3, PTPRO, RECQL4, RNASE4, SENP7, SH3BP1, STAT1, TOB1, TUBB1, ZNF784
Column: 41375_2022_1508_MOESM1_ESM.xlsx-Supplementary_Table_1-Unnamed_68
Caption: Here, we first confirm that the upregulated genes of the RUNX**1**  Supplementary Tables 1 to 7

Genes (31): ABCB9, C14orf93, CD63, CUTA, CYBB, DUSP6, EFNA1, ERCC1, FOXM1, FUT7, GATAD2A, H1-0, H2BC15, H3C2, H4C8, HLA-DQA1, IFI44, ITCH, KRT2, LBHD1, LBX2, MPRIP, MYL12B, PSMC3, PSMF1, RNF182, RPL22L1, SKIDA1, STUB1, TBCB, ZNF320
Column: 41375_2022_1508_MOESM1_ESM.xlsx-Supplementary_Table_1-Unnamed_69
Caption: Here, we first confirm that the upregulated genes of the RUNX**1**  Supplementary Tables 1 to 7

Genes (30): AMPD3, BACC1, CARNS1, CTDNEP1, F2RL3, FAT2, GALNT6, GBP1, GPR84, H2BC17, H3C2, H4C2, H4C9, HBP1, HNRNPM, IFI6, KMT2A, KRT33A, LCA5, MBP, MGAT1, NR4A1, PHLDA3, PSMC4, RBPJ, RNASE2, RPS6KA2, SERTAD3, TM4SF1, TWIST1
Column: 41375_2022_1508_MOESM1_ESM.xlsx-Supplementary_Table_1-Unnamed_70
Caption: Here, we first confirm that the upregulated genes of the RUNX**1**  Supplementary Tables 1 to 7

Genes (31): AMPD3, ARHGEF17, CMTM6, DCXR, ELP5, GATA1, GCSH, GNAI1, H2AC8, H2BC21, HDAC1, HLF, IL17RB, IRAK3, KRT86, LDB1, LYL1, OGFOD2, PPP1CA, PSMC5, PTCH1, PTGIR, RFT1, RHPN1, RORC, TRABD, UBA52, VLDLR, WASF3, WDR81, ZC3H10
Column: 41375_2022_1508_MOESM1_ESM.xlsx-Supplementary_Table_1-Unnamed_71
Caption: Here, we first confirm that the upregulated genes of the RUNX**1**  Supplementary Tables 1 to 7

Genes (31): ARHGAP22, CASP10, CCND3, CTXN1, FKBP1A, GATA2, GDF15, GRAMD1C, H2AC12, H2BC3, HAAO, HMOX1, HOOK2, HSPA4L, IL1RAP, ITGA2B, LDLRAD4, LMO1, LPGAT1, PARK7, PIGW, PSMC6, RPS27A, RPS7, SENP3, SIGLEC14, SLC7A11, TESPA1, TIPARP, UBB, WDR24
Column: 41375_2022_1508_MOESM1_ESM.xlsx-Supplementary_Table_1-Unnamed_72
Caption: Here, we first confirm that the upregulated genes of the RUNX**1**  Supplementary Tables 1 to 7

Genes (31): ARRDC2, B4GALT3, BACC1, C5AR1, CALR, CXorf65, GFI1B, GFOD1, GPANK1, H2BC12, H2BC4, HIC1, HOMER3, IL1RN, KAT2B, LGALSL, LMO2, LOC114841035, LTBP4, MCM7, MYO19, OLIG1, PDE4B, PHF23, PSMD1, RNASEH1, ROBO4, RUNX1, TBC1D10C, UBC, ZNF580
Column: 41375_2022_1508_MOESM1_ESM.xlsx-Supplementary_Table_1-Unnamed_73
Caption: Here, we first confirm that the upregulated genes of the RUNX**1**  Supplementary Tables 1 to 7

Genes (30): ABHD16B, ADGRE5, BCL10, CBFA2T3, CCDC159, EVL, FCGRT, GLRX3, GMPR, H2BC5, HOXA5, IRAK3, KMT2A, LRIT1, MAGEA9, MNAT1, NHERF1, OCSTAMP, PEX39, PIK3CA, PRR5, PSMD10, RUNX3, S100A11, SEMA4D, SEPTIN6, SETBP1, SRSF8, TXNL4A, WWP1
Column: 41375_2022_1508_MOESM1_ESM.xlsx-Supplementary_Table_1-Unnamed_74
Caption: Here, we first confirm that the upregulated genes of the RUNX**1**  Supplementary Tables 1 to 7

Genes (29): ABCC1, ARHGAP27, BTG2, CARS2, CENPX, CIITA, DDX5, FBXL12, GOSR2, GPANK1, GPR183, H2BC6, H4C5, HOXB6, JAG2, KMT2B, LCP1, MC2R, MLX, MYB, NBN, NINJ1, POLR2I, PSMD11, RAB27B, SEM1, TBC1D14, UBC, USP15
Column: 41375_2022_1508_MOESM1_ESM.xlsx-Supplementary_Table_1-Unnamed_75
Caption: Here, we first confirm that the upregulated genes of the RUNX**1**  Supplementary Tables 1 to 7

Genes (31): ABHD17A, ANKRD13D, ATN1, ATP10A, C12orf57, C1orf52, CALCOCO2, CCDC57, CEACAM1, DBN1, GPR20, GPR35, H2BC7, H2BC8, HPGDS, ING1, JAM3, KHK, KMT2C, LMNA, MC5R, NEO1, OR52A5, PROX2, PSMA1, PSMD12, SMAD3, STK40, TLR7, TOR2A, ZNF3
Column: 41375_2022_1508_MOESM1_ESM.xlsx-Supplementary_Table_1-Unnamed_76
Caption: Here, we first confirm that the upregulated genes of the RUNX**1**  Supplementary Tables 1 to 7

Genes (29): AP4M1, CAVIN2, CEP68, CSK, DCPS, DECR1, ECM1, GNA15, GPS2, GRK6, GSE1, H2BC8, H3C4, H4C1, HCAR2, HERPUD1, HSPB1, JUN, KMT2D, MFN1, MYO1F, PRR5, PSMA2, PSMD13, RXRA, SMAD4, SYK, TFDP2, ZNF397
Column: 41375_2022_1508_MOESM1_ESM.xlsx-Supplementary_Table_1-Unnamed_77
Caption: Here, we first confirm that the upregulated genes of the RUNX**1**  Supplementary Tables 1 to 7

Genes (29): ACAP1, ADNP, ARID1A, CACNB4, CCNJL, CKS2, CSNK2B, FPR1, GSPT1, GSR, H2AC7, H2BC9, HNRNPR, ID1, KAT8, KLF2, KMT2E, LMO2, MGA, MPC1, OSM, PPP1R37, PSMA3, PSMD14, PSTPIP1, SLFN14, SMURF1, TMEM205, TTC24
Column: 41375_2022_1508_MOESM1_ESM.xlsx-Supplementary_Table_1-Unnamed_78
Caption: Here, we first confirm that the upregulated genes of the RUNX**1**  Supplementary Tables 1 to 7

Genes (28): ATP6AP1, C20orf203, CDKL1, DPAGT1, DSCC1, GPRIN3, GTPBP4, H2BC10, H2BC12L, HBA1, IFI16, KLF6, LAT, MLN, MPIG6B, MTHFS, P2RY14, PCGF1, PLEC, PSMA4, PSMD2, RAP1GAP2, RIPK4, SMG9, SMURF2, STX11, TBC1D10C, UBXN1
Column: 41375_2022_1508_MOESM1_ESM.xlsx-Supplementary_Table_1-Unnamed_79
Caption: Here, we first confirm that the upregulated genes of the RUNX**1**  Supplementary Tables 1 to 7

Genes (30): BCL6B, BIN2, CDK8, CXCL11, EMP2, FUT7, H2BC26, H2BC7, H4C9, HBB, HERC5, HHIP, HLTF, IL13RA1, IL33R, LAIR1, MOV10, MSH3, MSL1, NKG7, P2RY8, PBX2, POLR2E, PSMA5, PSMD3, SECISBP2, SHTN1, SNW1, STMN3, TUBB1
Column: 41375_2022_1508_MOESM1_ESM.xlsx-Supplementary_Table_1-Unnamed_80
Caption: Here, we first confirm that the upregulated genes of the RUNX**1**  Supplementary Tables 1 to 7

Genes (28): ABHD14B, ACADVL, CARNS1, CEP95, CHCHD1, CLNK, DYRK1B, H2AC15, H3-3A, HGF, IL17RB, LAMC1, MSL3, MYL9, NEK1, NEURL1B, PPM1G, PSMA6, PSMD4, PTTG1IP, RAB43, RGR, RNF182, SCNM1, SPP1, SYF2, TNIK, VNN1
Column: 41375_2022_1508_MOESM1_ESM.xlsx-Supplementary_Table_1-Unnamed_81
Caption: Here, we first confirm that the upregulated genes of the RUNX**1**  Supplementary Tables 1 to 7

Genes (29): ANKLE2, CIRBP, DENND3, DEPTOR, FBXL16, H3-3B, HBD, HIRA, HLA-DPA1, HOMER1, IL33R, IQCC, LILRA1, MMP14, MT4, MTARC1, NCR3, NFE2, NUBP1, PSMA7, PSMD5, PTPRO, RNASE2, RPL23A, SRC, SSUH2, TAFA2, UNC13D, VSIR
Column: 41375_2022_1508_MOESM1_ESM.xlsx-Supplementary_Table_1-Unnamed_82
Caption: Here, we first confirm that the upregulated genes of the RUNX**1**  Supplementary Tables 1 to 7

Genes (29): ABCA7, ADAT3, C11orf24, C5AR1, CIRBP, CKLF-CMTM1, DBN1, EFNA1, EPC1, GNG8, H3C1, HBG1, HLA-DPB1, HOMER3, HP, IRF7, KLHL17, LILRA2, MRPL40, MYL12A, NCKIPSD, NR4A3, PSMA8, PSMD6, PTCH1, SELENOS, SNTG2, SPNS3, TCF7
Column: 41375_2022_1508_MOESM1_ESM.xlsx-Supplementary_Table_1-Unnamed_83
Caption: Here, we first confirm that the upregulated genes of the RUNX**1**  Supplementary Tables 1 to 7

Genes (29): BASP1, BCL6B, C6orf47, CKLF, GFUS, H3C10, HDC, HPGDS, HSPA4L, IFI30, IGFN1, IRF9, LILRB1, LYSMD1, MPIG6B, MRPL54, MYO18A, NFX1, PF4, PSMB1, PSMD7, SCAMP4, SH2B3, SHF, SUB1, TCF7L1, TM4SF1, TTC28, UST
Column: 41375_2022_1508_MOESM1_ESM.xlsx-Supplementary_Table_1-Unnamed_84
Caption: Here, we first confirm that the upregulated genes of the RUNX**1**  Supplementary Tables 1 to 7

Genes (28): AKAP19, APBA2, C5AR1, CD38, CLIC1, H1-5, H3C11, HSPA5, ID2, INO80B, JUP, LIN37, LPL, MTA2, NBEAL2, NKRF, NME9, NOG, PCDHB11, PRKCQ, PSMB10, PSMD8, RNF167, SLCO4A1, SNAI3, TCF7L2, TIMM22, ZCCHC14
Column: 41375_2022_1508_MOESM1_ESM.xlsx-Supplementary_Table_1-Unnamed_85
Caption: Here, we first confirm that the upregulated genes of the RUNX**1**  Supplementary Tables 1 to 7

Genes (29): ABHD14A-ACY1, ABRAXAS2, ARPC3, BAG6, CALCOCO2, CCDC106, CRIP2, DGKH, DIAPH1, FBP1, H3C12, HSPB1, IGFBP2, KIF3C, LAPTM5, LAT2, LRP3, MYL11, NOS2, PRMT1, PSMB11, PSMD9, RORA, S100A11, SMUG1, SOHLH2, SPN, TEAD1, VLDLR
Column: 41375_2022_1508_MOESM1_ESM.xlsx-Supplementary_Table_1-Unnamed_86
Caption: Here, we first confirm that the upregulated genes of the RUNX**1**  Supplementary Tables 1 to 7

Genes (29): ABHD14A, ADGRE2, CCDC159, CCR7, EPB41L3, FBXO34, GRAMD1C, H3C13, HSPD1, IGFBP4, KLF6, LGR6, LPIN1, MAF, MRAS, NPFF, NR4A2, PCBP4, PIGO, PRDM8, PRMT6, PSMB2, PSME1, RAB27B, SLC7A6, SPATS2L, TEAD2, ZNF217, ZNF544
Column: 41375_2022_1508_MOESM1_ESM.xlsx-Supplementary_Table_1-Unnamed_87
Caption: Here, we first confirm that the upregulated genes of the RUNX**1**  Supplementary Tables 1 to 7

Genes (29): CCDC9, CTR9, DENND4B, DRC10, FBN2, H3C14, HSPE1, IGFBP5, IGLL1, KCNIP1, KLHL24, MAGED2, MKNK2, NEO1, NOLC1, NR1I2, PSMB3, PSME2, PSTPIP1, RBBP5, RMI2, ROBO4, SCYL3, SEMA3A, SHF, SLC25A11, TEAD3, TIPARP, ZSCAN26
Column: 41375_2022_1508_MOESM1_ESM.xlsx-Supplementary_Table_1-Unnamed_88
Caption: Here, we first confirm that the upregulated genes of the RUNX**1**  Supplementary Tables 1 to 7

Genes (27): ABHD17A, ARG2, CIITA, CYTH4, FAAP100, FLT3LG, H3C15, HLA-DMB, ICAM2, IL10RA, JUND, LILRA2, LMNA, MALL, MRPL53, NRTN, PCYT2, PSMB4, PSME3, RAB34, RASA3, RPL41, RUNX1, SQSTM1, TC2N, TEAD3, TEAD4
Column: 41375_2022_1508_MOESM1_ESM.xlsx-Supplementary_Table_1-Unnamed_89
Caption: Here, we first confirm that the upregulated genes of the RUNX**1**  Supplementary Tables 1 to 7

Genes (29): ARHGEF11, CAVIN2, CHD9, CLDND2, COPS5, DPP4, EIF1B, H2BC15, H2BC5, H3C2, IFI44, IL17RA, LPAR6, MAN1A1, MEX3A, NTPCR, PLP2, PRAM1, PSMB5, PSME4, RPS2, SETBP1, SETD1A, TAGLN2, TET3, TGFB1, WBP1, ZNF395, ZNF646
Column: 41375_2022_1508_MOESM1_ESM.xlsx-Supplementary_Table_1-Unnamed_90
Caption: Here, we first confirm that the upregulated genes of the RUNX**1**  Supplementary Tables 1 to 7

Genes (29): ART3, CIITA, DOCK9, EGR3, FPR1, GLO1, GMEB2, GTF2A1, H2BC26, H3C3, IFI44L, IL1RN, LBHD1, MAGED2, MAPK3, NRROS, P2RY10, PDP1, PQBP1, PROSER3, PSMB6, PSMF1, RAPGEF3, RGL1, SETD1B, SHISA5, SLC24A4, SLFN12L, TP53
Column: 41375_2022_1508_MOESM1_ESM.xlsx-Supplementary_Table_1-Unnamed_91
Caption: Here, we first confirm that the upregulated genes of the RUNX**1**  Supplementary Tables 1 to 7

Genes (29): C19orf47, C2CD2L, CSPP1, CX3CR1, H2BC12, H3C4, IFIT1, IL6R, INTS5, LAT, MALL, MEAK7, PALD1, PAX7, PHC3, PPRC1, PSMB7, RAB37, RASAL1, RB1, RNASEK, SIN3A, SV2A, TLR7, TRPM6, UBA52, WDR24, ZNF668, ZSWIM8
Column: 41375_2022_1508_MOESM1_ESM.xlsx-Supplementary_Table_1-Unnamed_92
Caption: Here, we first confirm that the upregulated genes of the RUNX**1**  Supplementary Tables 1 to 7

Genes (29): AFF3, BACH1, CBFA2T3, COASY, CYP2R1, DNM3, ECM1, GAS7, H3C6, H3C8, IFRD2, IL7, KISS1R, MARK4, MYOF, PACSIN2, PAX9, PLD3, PRR5, PSMB8, RBM14, RHOT2, SHTN1, SIN3B, TICAM1, TIMM17B, TK2, TMBIM4, UBB
Column: 41375_2022_1508_MOESM1_ESM.xlsx-Supplementary_Table_1-Unnamed_93
Caption: Here, we first confirm that the upregulated genes of the RUNX**1**  Supplementary Tables 1 to 7

Genes (28): CACNB4, CD33, CENPB, CYP4F8, DPM3, DZIP1L, ETFB, EVL, GHRH, H2AC4, H3C7, IL7R, INHBA, LTBR, LYL1, NAP1L1, NTNG1, PAXIP1, PIGH, PSMB9, RBX1, SELPLG, SEMA6A, TBC1D10B, THBS1, TNIK, UBC, WBP1
Column: 41375_2022_1508_MOESM1_ESM.xlsx-Supplementary_Table_1-Unnamed_94
Caption: Here, we first confirm that the upregulated genes of the RUNX**1**  Supplementary Tables 1 to 7

Genes (28): ADGRE5, CCDC88B, COPS6, EPB41L4B, H3C8, H4C8, HEXIM1, HLA-DRA, IL9R, ISG15, LYL1, MED12L, MFAP2, MRPL24, MTSS1, NDRG1, P2RY14, PCF11, PHF23, PSMC1, RAP1GAP2, RPS11, RPS27A, SHKBP1, TNRC6A, UQCC3, WWTR1, ZC3H10
Column: 41375_2022_1508_MOESM1_ESM.xlsx-Supplementary_Table_1-Unnamed_95
Caption: Here, we first confirm that the upregulated genes of the RUNX**1**  Supplementary Tables 1 to 7

Genes (22): APBB1IP, ARHGAP45, CTDSP1, H2AC12, H2BC4, HSPB6, INO80B, JAM3, KRTAP5-11, LBHD1, LCP1, MTARC1, NETO2, PDE6A, PLAUR, PSMC2, RGS19, RUNX1, SLC7A8, TNRC6B, UQCC3, YAP1
Column: 41375_2022_1508_MOESM1_ESM.xlsx-Supplementary_Table_1-Unnamed_96
Caption: Here, we first confirm that the upregulated genes of the RUNX**1**  Supplementary Tables 1 to 7

Genes (28): BCL6B, CDCA5, CLMP, DDAH2, FBXO4, GAB1, GRHL1, H2AC25, H4C1, H4C4, HP, IRF8, JMJD1C, KANK2, MARCO, MILR1, MXI1, NQO1, PHF10, PSMC3, RAB3D, RPUSD1, RUNX2, SURF4, THEMIS2, TNRC6C, ZFHX3, ZNF436
Column: 41375_2022_1508_MOESM1_ESM.xlsx-Supplementary_Table_1-Unnamed_97
Caption: Here, we first confirm that the upregulated genes of the RUNX**1**  Supplementary Tables 1 to 7

Genes (27): AFF1, BASP1, GABPB2, H4C11, ITGA2B, KCNN4, LNX1, LOC400499, MAGIX, MOB3A, NAP1L1, NRCAM, PEX12, PHF19, PIAS2, PSMC4, RAB37, RAPGEF5, REEP3, RTN2, SATB2, SH3TC1, SHF, TRAPPC5, VNN1, WDR5, ZFTRAF1
Column: 41375_2022_1508_MOESM1_ESM.xlsx-Supplementary_Table_1-Unnamed_98
Caption: Here, we first confirm that the upregulated genes of the RUNX**1**  Supplementary Tables 1 to 7

Genes (26): AKAP19, CHTF18, DHCR24, DNASE2, ELOA, EMP3, H4C12, HLA-DPA1, HPN, ITGA6, KHSRP, KLF13, KRTCAP2, MAN1A1, NCAN, NRBP1, NRIP1, PIGB, PLEKHN1, PSMC5, SEM1, SLC39A1, SPATA2L, TLE5, ZFPL1, ZFPM1
Column: 41375_2022_1508_MOESM1_ESM.xlsx-Supplementary_Table_1-Unnamed_99
Caption: Here, we first confirm that the upregulated genes of the RUNX**1**  Supplementary Tables 1 to 7

Genes (26): ACAP3, AQP9, CGGBP1, DSCAM, H4C13, HDAC2, HDAC7, HLA-DPB1, ITGAL, L1CAM, NEDD9, NTS, NUP210, PIGR, PLD3, PLK3, PSMC6, SH3BP5L, SKP1, SMAD1, SMAD3, SOHLH2, SRGN, TNFRSF1B, TPD52, ZFPM1
Column: 41375_2022_1508_MOESM1_ESM.xlsx-Supplementary_Table_1-Unnamed_100
Caption: Here, we first confirm that the upregulated genes of the RUNX**1**  Supplementary Tables 1 to 7

Genes (26): BCL6B, C12orf57, CUEDC1, EPB41L3, GPS2, H2BC3, H4C14, HOOK2, HSPA1L, ISM1, JUND, LAPTM4B, MYO7A, NFKB2, NUPR1, PIK3CB, PMAIP1, PSMD1, SKP2, TMEM222, TMSB10, TRIM46, UST, VSTM1, WBP1L, YIF1A
Column: 41375_2022_1508_MOESM1_ESM.xlsx-Supplementary_Table_1-Unnamed_101
Caption: Here, we first confirm that the upregulated genes of the RUNX**1**  Supplementary Tables 1 to 7

Genes (26): CAMK2N2, CBX2, CLDND2, CYBB, FAM216A, FBN2, H2AC6, H4C15, HSPA1A, ITGA7, KBTBD11, KCNMB1, LGALS9, MITF, NID1, NOG, OLR1, PLEKHB1, PSAP, PSMD10, RPL41, SLC38A12, SMAD1, SSR1, VASP, YWHAG
Column: 41375_2022_1508_MOESM1_ESM.xlsx-Supplementary_Table_1-Unnamed_102
Caption: Here, we first confirm that the upregulated genes of the RUNX**1**  Supplementary Tables 1 to 7

Genes (26): BLOC1S1, CHD4, CRIP2, EIF2D, GRAMD1A, H4C2, HOOK1, KCNH2, KIRREL1, LAT2, LIMS1, MBNL1, NAT9, NLRP1, NPTX1, OSBPL3, P2RX4, POFUT2, PSMD11, SMAD4, SYNE3, SYNPO2L, TC2N, TNFAIP8L2-SCNM1, TPP1, ZNF3
Column: 41375_2022_1508_MOESM1_ESM.xlsx-Supplementary_Table_1-Unnamed_103
Caption: Here, we first confirm that the upregulated genes of the RUNX**1**  Supplementary Tables 1 to 7

Genes (25): AGO2, AMD1, ARHGEF11, BRD10, DUSP6, ERF, FBXW7, GPN3, H4C3, HCST, HNRNPLL, ITGB1, KCNK5, LPL, LRRC23, MDP1, NPTX1, PALM, POLR2K, PSMD12, RAI1, SMAD6, SPATS2L, TBC1D14, TIPE2
Column: 41375_2022_1508_MOESM1_ESM.xlsx-Supplementary_Table_1-Unnamed_104
Caption: Here, we first confirm that the upregulated genes of the RUNX**1**  Supplementary Tables 1 to 7

Genes (26): APOC4, CD300E, CNR2, CREB3L2, ENPP2, H4C4, HCK, INO80B, IZUMO4, KLF1, KLF7, LPIN1, LY6E, MTURN, NQO1, PAPSS2, PEX12, PHF19, POP4, PSMC4, PSMD13, RPS5, SEMA3A, SLC24A4, SMURF1, ZSWIM1
Column: 41375_2022_1508_MOESM1_ESM.xlsx-Supplementary_Table_1-Unnamed_105
Caption: Here, we first confirm that the upregulated genes of the RUNX**1**  Supplementary Tables 1 to 7

Genes (26): AFAP1, BMI1, DYRK3, FAM171B, GMEB2, H4C5, HIRA, HLA-DMB, KRTAP5-9, LAPTM5, LYST, MAT2A, MDH2, MROH6, NOTCH1, NRCAM, PALD1, PDGFA, POU6F1, PSMD14, SOX9, SQSTM1, TONSL, TRPM6, WTAP, ZC3H10
Column: 41375_2022_1508_MOESM1_ESM.xlsx-Supplementary_Table_1-Unnamed_106
Caption: Here, we first confirm that the upregulated genes of the RUNX**1**  Supplementary Tables 1 to 7

Genes (26): ADARB1, BEND6, DLG4, DNM3, DPP4, FBXL14, GPR108, GPR87, H3C1, H4C6, HLA-DRB1, LAT, MMP1, MOB3A, NFIB, NIBAN2, NTRK3, PIK3C2B, POU6F2, PSMD2, RPUSD3, S100A6, SP7, SPATA25, TFAP4, TLE5
Column: 41375_2022_1508_MOESM1_ESM.xlsx-Supplementary_Table_1-Unnamed_107
Caption: Here, we first confirm that the upregulated genes of the RUNX**1**  Supplementary Tables 1 to 7

Genes (26): CDKN1C, DCP1A, DZIP1L, EDEM1, EXOC6, H3C6, H4C5, H4C8, LAT2, MMP10, MRPL52, NINL, NTS, PER1, PLAT, PRELID3A, PSMD3, RAPGEF3, SAPCD2, SERPINB2, SIPA1, SRC, VPS51, WLS, WNT5B, ZNF654
Column: 41375_2022_1508_MOESM1_ESM.xlsx-Supplementary_Table_1-Unnamed_108
Caption: Here, we first confirm that the upregulated genes of the RUNX**1**  Supplementary Tables 1 to 7

Genes (26): ACAA1, AMDHD2, ATP6V0A1, H4C9, HOXB4, JAK3, LCP2, LOXHD1, MED12L, MREG, MRPL40, NEFH, ODF2, PLK2, PRKRIP1, PSG1, PSMD4, PUSL1, RHBDF1, SCIMP, SHANK3, SKI, SLC6A6, STAT1, TBC1D14, TCEA2
Column: 41375_2022_1508_MOESM1_ESM.xlsx-Supplementary_Table_1-Unnamed_109
Caption: Here, we first confirm that the upregulated genes of the RUNX**1**  Supplementary Tables 1 to 7

Genes (25): AP4M1, CD163, CLPS, CROCC, DOCK11, HDAC1, LDLRAD4, MRPL17, OPTN, PARS2, PLP2, PLPPR3, PPAN-P2RY11, PPARD, PSMD5, PSMF1, RETREG1, SEC24A, SIPA1L1, SLC7A8, SOD2, STUB1, TBKBP1, UBAC2, ZYX
Column: 41375_2022_1508_MOESM1_ESM.xlsx-Supplementary_Table_1-Unnamed_110
Caption: Here, we first confirm that the upregulated genes of the RUNX**1**  Supplementary Tables 1 to 7

Genes (25): CHD4, FXN, GRHL1, H2AC4, HIPK2, HOXA4, IKBKB, KATNAL1, LDLRAP1, MAGI1, MCM7, MLLT10, MRPS35, NHERF2, P2RX4, PLTP, PPAN, PSMB8, PSMD6, PVR, SLA, ST3GAL6, TAB1, TOB1, TWIST1
Column: 41375_2022_1508_MOESM1_ESM.xlsx-Supplementary_Table_1-Unnamed_111
Caption: Here, we first confirm that the upregulated genes of the RUNX**1**  Supplementary Tables 1 to 7

Genes (25): BAK1, EMB, ENO2, FCER2, GAPDH, GCNT4, GMEB2, H2AX, IFNG, IL12RB2, KRI1, LGALS1, MT1H, NHP2, PALLD, PER1, PLEKHG2, PNRC1, PSMD7, RAPGEF5, RBBP8, RNF151, SYS1, TWIST2, WDR97
Column: 41375_2022_1508_MOESM1_ESM.xlsx-Supplementary_Table_1-Unnamed_112
Caption: Here, we first confirm that the upregulated genes of the RUNX**1**  Supplementary Tables 1 to 7

Genes (26): ABHD6, ANGPTL6, APBA2, CCL4, DHCR24, DLST, ETFB, FANCC, GLB1L, IL2, LST1, MT1X, PALD1, PDCD4, PNRC2, PPARD, PPIH, PRCD, PSMB8, PSMD8, RFC5, RIPOR2, RPL18A, TJP1, TTC39C, UBA52
Column: 41375_2022_1508_MOESM1_ESM.xlsx-Supplementary_Table_1-Unnamed_113
Caption: Here, we first confirm that the upregulated genes of the RUNX**1**  Supplementary Tables 1 to 7

Genes (26): AFF3, AQP9, BCL2L2, CTSB, DIAPH1, GOLGA6L9, H2BC13, HOXA3, IL2RA, KANK4, LTB, MARCHF2, MT2A, NBAS, NOTCH1, PCDHGC3, PDE4B, PSMD9, PTP4A3, RPL23A, RPL3, RUNX1, STK16, TLR10, TNPO2, UBB
Column: 41375_2022_1508_MOESM1_ESM.xlsx-Supplementary_Table_1-Unnamed_114
Caption: Here, we first confirm that the upregulated genes of the RUNX**1**  Supplementary Tables 1 to 7

Genes (26): AVP, CD52, CRHR2, H3C6, IL3, KAT8, KLF2, LAT, MAGEF1, MTX1, MTX3, MXD3, OSER1, PDLIM5, PPIF, PSME1, PXDN, RASA3, RIT1, RUNX2, SEMA6A, SH2D3C, SHISA5, STON2, UBC, VSTM1
Column: 41375_2022_1508_MOESM1_ESM.xlsx-Supplementary_Table_1-Unnamed_115
Caption: Here, we first confirm that the upregulated genes of the RUNX**1**  Supplementary Tables 1 to 7

Paper: PMC8885404 (part 2 of 7)
